Paper: PMC11779865 (part 1 of 3)
Source: Rummagene, which extracts columns of genes from supplementary tables. Genes are given as human symbols even where the study used another organism, and not in the table's order.

Column: 41467_2025_56441_MOESM3_ESM.xlsx-Supplementary_Data_6-Supplementary_Data_6_gemistocytic_tumor_cell_and_reactive_microglia_markers
Genes (2317): A2M, AANAT, ABCA1, ABCB4, ABCC1, ABCC3, ABCC4, ABCD1, ABCG2, ABHD11, ABHD15, ABHD17C, ABHD3, ABI3, ABI3BP, ABLIM1, ABLIM3, ABR, ABTB3, ACAA2, ACADVL, ACCS, ACP3, ACRBP, ACSBG1, ACSL1, ACSL4, ACSL5, ACSM4, ACTA2, ACTB, ACTN1, ACTN2, ACTR2, ACTR3, ACTR3C, ACY3, ADA2, ADAM17, ADAM28, ADAM9, ADAMTS12, ADAMTS15, ADAMTS9, ADAMTSL2, ADAMTSL4, ADAP2, ADCY2, ADCY7, ADD2, ADGRD1, ADGRE2, ADGRE5, ADGRG1, ADGRG5, ADGRG6, ADGRV1, ADORA3, ADPGK, ADPRH, ADRA1B, ADRB2, AEBP1, AEN, AFF1, AFTPH, AGFG2, AGPAT2, AHCYL1, AHR, AIDA, AIF1, AIRE, AK8, AKAP12, AKAP13, AKNA, AKR1A1, AKR1B1, ALAS1, ALDH16A1, ALDH1A1, ALDH1A2, ALDH1L1, ALDH3B1, ALOX15B, ALOX5, ALOX5AP, ALPK1, ALPK3, AMMECR1, AMOT, AMOTL1, AMPD3, ANGPT1, ANGPTL4, ANKDD1A, ANKMY1, ANKRD11, ANKRD22, ANKRD44, ANKS1A, ANO6, ANO8, ANOS1, ANXA1, ANXA11, ANXA2, ANXA5, AOAH, AP1B1, AP2A2, APAF1, APBB1IP, APBB3, APC, APLNR, APLP2, APMAP, APOBR, APOC1, APOC2, APOL2, APOL3, APOL4, AQP1, AQP4, AQP9, AR, ARAP1, ARC, ARF1, ARF4, ARHGAP10, ARHGAP12, ARHGAP15, ARHGAP18, ARHGAP22, ARHGAP24, ARHGAP25, ARHGAP26, ARHGAP27, ARHGAP29, ARHGAP30, ARHGAP39, ARHGAP4, ARHGAP45, ARHGAP6, ARHGAP9, ARHGDIB, ARHGEF10L, ARHGEF17, ARHGEF26, ARHGEF3, ARHGEF4, ARID3A, ARID3B, ARID5A, ARID5B, ARL11, ARL15, ARL5C, ARPC1B, ARPC2, ARPC3, ARPC5, ARRB1, ARRB2, ARRDC1, ARRDC2, ARRDC5, ARSB, ARSJ, ASAH1, ASAP3, ASB18, ASTN2, ATF3, ATF5, ATF6, ATF7IP2, ATG101, ATG16L2, ATG7, ATM, ATP11A, ATP13A3, ATP1A2, ATP1B2, ATP1B3, ATP2C1, ATP6V0E1, ATP6V1B2, ATP8B4, ATP9A, AXL, B2M, B3GNT5, B4GALT1, B4GALT4, BAALC, BACH1, BAG3, BAIAP2, BARD1, BATF3, BAX, BBOX1, BCAR3, BCAT1, BCL2, BCL2A1, BCL6, BCO1, BCOR, BEND6, BHLHE40, BHLHE41, BICD2, BID, BIN1, BIN2, BLID, BLNK, BMAL2, BMF, BMP2K, BMPR1A, BMPR1B, BNC2, BRCA2, BROX, BST2, BTBD1, BTBD19, BTG2, BTK, BTN2A2, C11orf96, C12orf75, C19orf38, C1QA, C1QB, C1QC, C1R, C1RL, C1S, C1orf162, C1orf198, C1orf54, C1orf87, C3, C3AR1, C3orf52, C3orf62, C5AR1, C5AR2, C5orf63, C6orf62, C8orf34, C9orf72, CA1, CA13, CA3, CAB39, CABP4, CACHD1, CACNA1C, CACNA2D4, CADPS, CALCB, CALCR, CALN1, CAMK2D, CAMKK1, CAP1, CAPG, CAPN2, CAPZA1, CAPZB, CARD11, CARD6, CARD8, CARD9, CASP1, CASP10, CASP4, CASP5, CASP8, CASR, CASS4, CAV1, CBFA2T3, CBL, CCDC40, CCDC60, CCDC69, CCDC80, CCDC85A, CCDC88B, CCDC9, CCDC97, CCL2, CCL3, CCL3L3, CCL4, CCL4L2, CCL5, CCM2, CCN1, CCND1, CCND3, CCNH, CCNL1, CCR1, CCRL2, CD109, CD14, CD163, CD163L1, CD164, CD180, CD226, CD274, CD276, CD2AP, CD300A, CD300LB, CD300LF, CD302, CD33, CD37, CD38, CD4, CD40, CD44, CD53, CD58, CD68, CD69, CD74, CD80, CD83, CD84, CD86, CD93, CD99, CDC14A, CDC42, CDC42EP3, CDCP1, CDH11, CDH23, CDH6, CDHR3, CDK6, CDKN1A, CDKN2A, CDKN2B, CDV3, CEACAM21, CEBPA, CEBPB, CEBPD, CELF1, CELF2, CEP170, CERK, CFAP61, CFD, CFI, CFLAR, CGAS, CGNL1, CH25H, CHCHD10, CHCHD7, CHCT1, CHD1, CHEK2, CHI3L2, CHIT1, CHKA, CHL1, CHMP4B, CHN2, CHRFAM7A, CHST1, CHST11, CHSY1, CHSY3, CIITA, CIMAP1B, CITED1, CITED2, CKLF, CKS2, CLCF1, CLCN5, CLDN12, CLDN4, CLDN7, CLEC12A, CLEC17A, CLEC19A, CLEC1A, CLEC2B, CLEC4E, CLEC5A, CLEC7A, CLEC9A, CLIC1, CLIC4, CLIP1, CLN3, CLN8, CLPB, CLU, CMIP, CMKLR1, CMPK2, CMTM3, CMTM6, CMTM7, CNDP2, CNGA1, CNN3, CNPY3, CNR1, CNTNAP1, CNTNAP3B, CNTRL, COL14A1, COL15A1, COL22A1, COL23A1, COL27A1, COL4A1, COL4A2, COL5A3, COL8A2, COLEC12, COLGALT1, COMMD10, COQ2, COQ8B, CORO1A, CORO7, COTL1, CP, CPA6, CPED1, CPM, CPQ, CPVL, CRACR2A, CREG1, CREM, CRISPLD1, CRK, CRYAB, CRYBB1, CSF1, CSF1R, CSF2RA, CSF2RB, CSF3R, CSGALNACT1, CSK, CSRNP1, CSRP2, CTBS, CTNND1, CTNND2, CTSB, CTSC, CTSD, CTSH, CTSS, CTSZ, CTTNBP2NL, CX3CL1, CX3CR1, CXCL12, CXCL16, CXCL2, CXCL8, CXCR4, CYBA, CYBB, CYFIP1, CYP19A1, CYP21A2, CYP2J2, CYP4F11, CYRIA, CYRIB, CYSLTR1, CYTH3, CYTH4, CYTIP, CYTL1, DAAM1, DAB2, DAB2IP, DAGLB, DAP, DAPK1, DAPP1, DCAF6, DCHS2, DCK, DCLK1, DCLK2, DCP2, DCTD, DCTN4, DDAH2, DDB2, DDIT4, DDR2, DDX21, DDX3X, DDX3Y, DDX43, DDX60L, DEF6, DELE1, DENND2B, DENND2D, DENND3, DENND4B, DENND4C, DEPTOR, DGCR6, DGKA, DGKD, DHRS3, DHRS9, DHX34, DHX58, DIAPH2, DIP2A, DISC1, DISP1, DKK3, DLEU7, DLG5, DNAI3, DNAJA4, DNAJC5, DNASE1L1, DNM2, DNMBP, DOC2A, DOCK11, DOCK2, DOCK4, DOCK7, DOCK8, DOK1, DOK3, DOK5, DOP1B, DPEP2, DPP4, DPP9, DPY19L1, DPYS, DRG2, DSC2, DTNA, DTNBP1, DTX2, DUSP1, DUSP2, DUSP6, DYNLT3, DYRK4, E2F3, EBI3, ECEL1, ECHDC2, ECHDC3, ECM2, EDA, EDA2R, EDN1, EDNRA, EEIG2, EEPD1, EFHD2, EGF, EGR1, EGR2, EGR3, EHBP1L1, EHD1, EHD4, EIF1, EIF4A1, EIF4A3, ELF1, ELF4, ELK3, ELL, ELL2, ELMO1, ELMOD1, EMB, EMILIN1, EMILIN2, EML4, EML6, EMP1, ENG, ENGASE, ENKUR, ENO2, ENPP1, ENTPD1, ENTREP1, EPB41, EPB41L2, EPB41L3, EPCIP, EPHA4, EPN1, EPOR, EPS15, EPS8, EPSTI1, ERCC1, ERICH1, ERMAP, ERP27, ESR1, ETF1, ETS2, ETV3, ETV5, ETV6, EVI2A, EVI2B, F11R, F13A1, F2R, F3, F5, FABP5, FADS2, FADS3, FAH, FAM107A, FAM111A, FAM114A1, FAM135B, FAM149A, FAM167A, FAM177B, FAM184A, FAM20A, FAM20C, FAM53B, FAM53C, FAM78A, FANK1, FAR2, FAS, FBF1, FBN2, FBP1, FBXO32, FBXO40, FBXW11, FBXW7, FCAR, FCER1G, FCGBP, FCGR1A, FCGR2A, FCGR2B, FCGR3A, FCGRT, FCHSD1, FCMR, FEM1C, FERMT2, FERMT3, FES, FEZ2, FFAR4, FGD2, FGD3, FGD4, FGF1, FGF2, FGF20, FGFR1, FGFR3, FGL1, FGL2, FGR, FHAD1, FHDC1, FHL3, FHOD1, FJX1, FKBP10, FKBP15, FKBP5, FLI1, FLNA, FLOT1, FLT1, FLVCR2, FMN1, FMN2, FMNL1, FMNL3, FN1, FNDC3B, FNIP2, FOLR2, FOS, FOSB, FOSL1, FOSL2, FOXB1, FOXN3, FOXP2, FPR1, FPR2, FPR3, FRMD3, FRMD4A, FRMD4B, FRMD5, FRMD6, FRMPD3, FRRS1, FSCN1, FSHR, FSTL1, FTH1, FTL, FUCA1, FUCA2, FUOM, FXYD5, FYB1, FZD1, G6PD, GAA, GAB2, GAB3, GABBR2, GABRB1, GADD45A, GADD45B, GAK, GAL3ST4, GALM, GALNT15, GALNT18, GALNT2, GAN, GAP43, GAREM1, GAS2L3, GAS6, GASK1B, GATAD2A, GBGT1, GBP1, GBP2, GBP3, GBP4, GCH1, GCNT2, GDF10, GDPD4, GEM, GFAP, GFPT2, GFRA2, GGT5, GGTLC2, GHRL, GIMAP1, GIMAP2, GIMAP4, GIMAP5, GIMAP8, GIT2, GJA1, GK, GLDN, GLI2, GLI3, GLIPR1, GLIPR2, GLIS3, GLS, GLUD1, GLUL, GM2A, GMFG, GMIP, GNA13, GNA14, GNA15, GNAI3, GNAQ, GNAS, GNB1, GNB4, GNG12, GNG5, GNG7, GNLY, GORAB, GP6, GPC4, GPC6, GPCPD1, GPN3, GPNMB, GPR132, GPR135, GPR158, GPR160, GPR183, GPR34, GPR65, GPR84, GPR87, GPRC5C, GPRIN3, GPSM3, GPX1, GPX3, GRAMD2A, GRAMD2B, GRAPL, GRB2, GRHL3, GRIA1, GRK2, GRK5, GRN, GSAP, GSDMD, GSN, GSTM2, GTF2B, GUCY2D, GYPC, H1-3, H2AJ, H2BC18, HACD4, HAP1, HAS2, HAVCR1, HAVCR2, HBEGF, HBG2, HCK, HCLS1, HCST, HDAC9, HDHD3, HECA, HECTD2, HELB, HENMT1, HERPUD1, HES4, HEXB, HEY1, HEY2, HFE, HGF, HHEX, HIF1A, HILPDA, HIVEP2, HIVEP3, HK1, HK2, HLA-B, HLA-C, HLA-DMA, HLA-DMB, HLA-DOA, HLA-DPA1, HLA-DPB1, HLA-DQA1, HLA-DQB1, HLA-DRA, HLA-DRB1, HLA-DRB5, HLA-E, HLX, HMCN2, HMGA1, HMOX1, HNRNPAB, HNRNPF, HNRNPH1, HOMER3, HORMAD1, HPGDS, HPS1, HPSE, HRH1, HRH2, HS3ST1, HS3ST4, HSBP1L1, HSD17B11, HSPA1A, HSPA1B, HSPA6, HSPB1, HSPB8, HSPBAP1, HTR7, HTRA1, ICA1, ICAM1, ICAM2, ICOSLG, ID1, ID2, ID3, ID4, IER2, IER3, IER5, IER5L, IFFO2, IFI16, IFI30, IFI44, IFI44L, IFITM10, IFITM2, IFNGR1, IFNGR2, IFNLR1, IFRD1, IFT57, IGF1, IGF2BP3, IGFBP7, IGFN1, IGSF21, IGSF3, IGSF6, IKBIP, IKBKB, IKBKE, IKZF1, IL10, IL10RA, IL12RB1, IL13RA1, IL15, IL15RA, IL16, IL17RA, IL18, IL1A, IL1B, IL1R1, IL1RAP, IL1RN, IL21R, IL27RA, IL4I1, IL4R, IL6R, IL6ST, ILK, IMPA2, INAFM2, INKA1, INKA2, INPP5D, INSL6, IPCEF1, IQCE, IQCH, IQGAP2, IRAG1, IRAG2, IRAK1, IRAK2, IRAK3, IRAK4, IRF5, IRF7, IRF8, IRGM, IRS2, ITGA3, ITGA5, ITGA7, ITGAL, ITGAM, ITGAV, ITGAX, ITGB2, ITGB4, ITGB5, ITM2B, ITPKB, ITPKC, ITPR1, ITPR2, ITPRIP, ITPRIPL2, IVNS1ABP, JAG1, JAK1, JAK2, JAK3, JAZF1, JDP2, JMJD6, JPH2, JUN, JUNB, KALRN, KBTBD12, KBTBD8, KCNC3, KCNE3, KCNJ1, KCNJ5, KCNK13, KCNK6, KCNMA1, KCNMB1, KCNN3, KCNQ1, KCNQ3, KCNQ5, KCTD12, KDELR2, KDM6B, KHNYN, KIAA0040, KIAA1549L, KIF16B, KIF21B, KLF10, KLF11, KLF2, KLF3, KLF4, KLF6, KLF7, KLHL18, KLHL26, KLHL5, KLHL6, KMO, KREMEN1, KSR2, KYNU, L3HYPDH, LAIR1, LAMA4, LAMA5, LAMB1, LAMC1, LAPTM5, LARP4B, LAT2, LATS2, LBR, LCAT, LCP1, LCP2, LDHA, LDLR, LDLRAD4, LFNG, LGALS3, LGALS9, LGI1, LGMN, LGR6, LHFPL2, LHFPL6, LIFR, LILRA1, LILRA2, LILRA4, LILRB1, LILRB2, LILRB3, LILRB4, LIMD1, LIMD2, LIMK2, LIMS1, LIPC, LIPG, LITAF, LIX1, LMCD1, LMNTD1, LMO2, LMOD1, LONRF1, LOXL2, LOXL3, LPAR2, LPAR5, LPAR6, LPCAT1, LPCAT2, LPIN2, LPIN3, LPL, LPP, LRAT, LRCH1, LRIG1, LRMDA, LRRC18, LRRC2, LRRC55, LRRC74A, LRRC8C, LRRFIP1, LRRK1, LRRK2, LST1, LTB4R, LTBP1, LTBP2, LTBR, LTC4S, LUZP1, LUZP2, LY86, LY96, LYL1, LYN, LYPD1, LYPLA1, LYST, LYVE1, M1AP, MACC1, MACF1, MACROH2A1, MAF, MAFB, MAFK, MAGT1, MAML3, MAN1A1, MAN1C1, MAN2B1, MANBA, MAOA, MAP1B, MAP1S, MAP2K1, MAP2K3, MAP3K14, MAP3K5, MAP3K6, MAP3K8, MAP4K1, MAP7D3, MAPK4, MAPKAPK2, MAPKAPK3, MAPRE1, MASP1, MAT2A, MATK, MATN2, MBD4, MBNL1, MBOAT1, MCC, MCF2L, MCL1, MCUB, MCUR1, MDFIC, MDM2, ME3, MED12L, MED13L, MEF2A, MEF2C, MEF2D, MEI4, MEP1A, MEP1B, MEPE, MERTK, METTL27, MFAP3L, MFHAS1, MFNG, MFSD1, MFSD12, MGAT1, MGAT4A, MGAT4C, MGAT5, MGMT, MGST1, MGST2, MICA, MICAL1, MICB, MILR1, MINDY4, MIOS, MIS18BP1, MITF, MKNK1, MKX, MLIP, MLKL, MLXIP, MLXIPL, MMD, MMD2, MMP14, MMP2, MMRN1, MNDA, MOB1B, MOB3A, MOB3C, MORC1, MPEG1, MPIG6B, MPP1, MPZL1, MR1, MRAP, MRC1, MRC2, MREG, MRPL14, MRTFA, MS4A14, MS4A4A, MS4A4E, MS4A6A, MS4A6E, MS4A7, MSL3, MSN, MSR1, MSRB3, MT-ATP8, MT-ND1, MT-ND2, MT1A, MT1E, MT1X, MT2A, MTHFD1L, MTHFD2L, MTHFR, MTMR14, MTMR8, MTSS1, MTUS1, MVP, MX1, MX2, MYBPC3, MYD88, MYH9, MYL12A, MYL12B, MYLIP, MYO15A, MYO15B, MYO1C, MYO1E, MYO1F, MYO7A, MYO9B, MYOF, MYOZ2, NAA11, NAA20, NAAA, NAB2, NABP1, NAGA, NAGK, NAMPT, NANS, NAT1, NAV1, NAV2, NAV3, NBEAL2, NBL1, NCAN, NCF1, NCF2, NCF4, NCK2, NCKAP1L, NCMAP, NCOA3, NCOA4, NEBL, NECTIN2, NEDD9, NEK6, NET1, NFAM1, NFATC1, NFATC2, NFIL3, NFKB2, NFKBIA, NFKBID, NFKBIE, NFKBIZ, NFYA, NHS, NHSL1, NHSL2, NIBAN1, NIBAN2, NINJ1, NIPA2, NIPAL1, NIPAL2, NIPSNAP3A, NIPSNAP3B, NKAPL, NLRC4, NLRC5, NLRP1, NLRP3, NLRP4, NLRP9, NMB, NMI, NMRK1, NNMT, NOD1, NOL4L, NOS1AP, NPAS2, NPC2, NPL, NPNT, NPSR1, NR4A1, NR4A2, NR4A3, NRG3, NRIP1, NRP1, NRP2, NRROS, NSUN7, NT5DC3, NTN1, NTRK2, NUDT14, NUDT16, NUDT3, NUDT4, NUMBL, NUP62, NUPR1, OAS1, OAS2, OAS3, OASL, OAZ1, OGFRL1, OLFML2B, OLFML3, OLR1, OPA3, OPRL1, OPRM1, OSBPL11, OSBPL3, OSBPL5, OSCAR, OSGIN2, OSM, OSMR, OSTF1, OTUD1, OTULINL, OXR1, P2RX1, P2RX4, P2RY12, P2RY13, P2RY14, P2RY6, P2RY8, P3H2, P4HA2, PABPC1, PABPC4, PACS1, PACSIN2, PADI2, PAG1, PALD1, PALLD, PAM, PANX1, PAOX, PAPOLG, PAPPA, PAQR5, PARD3B, PARP12, PARP14, PARP15, PARP4, PARP8, PARP9, PARVB, PARVG, PBXIP1, PCED1B, PCK2, PCNX2, PCSK5, PDE1B, PDE3B, PDE8A, PDE8B, PDGFB, PDK3, PDK4, PDLIM3, PDLIM5, PDPN, PDXK, PEAK1, PEAK3, PECAM1, PELI1, PER1, PER2, PFKFB3, PFKP, PFN1, PGF, PGGHG, PGK1, PGM2, PGM2L1, PGM5, PHACTR2, PHC2, PHEX, PHF11, PHF20, PHKA1, PHKG1, PHLDA1, PI4K2A, PIAS1, PICALM, PIEZO1, PIK3AP1, PIK3C2G, PIK3CD, PIK3CG, PIK3IP1, PIK3R5, PIK3R6, PILRA, PIP5K1B, PITPNC1, PITPNM2, PKIG, PKNOX2, PLA2G15, PLA2G4A, PLA2G7, PLAC8, PLAG1, PLAGL1, PLAT, PLAU, PLAUR, PLB1, PLCB2, PLCE1, PLCG2, PLCL2, PLCXD3, PLD1, PLD4, PLEC, PLEK, PLEKHA2, PLEKHA5, PLEKHG2, PLEKHG5, PLEKHG6, PLEKHM2, PLEKHO1, PLEKHO2, PLEKHS1, PLIN2, PLK3, PLOD2, PLPP4, PLSCR1, PLSCR4, PLTP, PLVAP, PLXDC1, PLXDC2, PLXNB2, PLXND1, PMAIP1, PMEPA1, PMFBP1, PML, PMP2, PNP, POMP, POR, POU2F2, POU4F1, POU5F1, PPARD, PPARG, PPARGC1B, PPM1F, PPM1M, PPM1N, PPP1R10, PPP1R15A, PPP1R18, PPP1R3C, PPP2CB, PPT1, PRAG1, PRAM1, PRDM1, PREX1, PREX2, PRICKLE2, PRKAB1, PRKCA, PRKCB, PRKCD, PRKCH, PRKCQ, PRKD3, PROS1, PRPF38B, PRPS2, PRR13, PRR5, PRR5-ARHGAP8, PRRG4, PRRX1, PRSS23, PRXL2C, PSD4, PSMA1, PSORS1C1, PSTPIP2, PTAFR, PTBP3, PTCHD1, PTCRA, PTER, PTGER4, PTGS1, PTGS2, PTK2B, PTP4A1, PTPDC1, PTPN1, PTPN18, PTPN2, PTPN6, PTPRB, PTPRC, PTPRE, PTPRJ, PTTG1IP, PWWP2B, PXYLP1, PYCARD, PYGB, PYGL, QPRT, QTGAL, RAB11FIP1, RAB1A, RAB20, RAB29, RAB31, RAB32, RAB35, RAB38, RAB39A, RAB3D, RAB3IL1, RAB6B, RAB7A, RAB8A, RAB8B, RAC1, RAD54L2, RALB, RALY, RANBP2, RANBP3L, RANBP9, RAP1A, RAP1B, RAP1GAP2, RAP2C, RAPGEF1, RASA3, RASAL2, RASAL3, RASD1, RASGEF1B, RASGEF1C, RASGRP2, RASGRP4, RASL11A, RASL12, RASSF1, RASSF3, RASSF4, RASSF5, RASSF8, RAVER2, RB1, RBM47, RBMS1, RBPMS, RCBTB2, RCC2, RCN3, RCOR1, RCSD1, RDH13, RDX, REEP4, REL, RELB, RELL2, RELT, RENBP, RERGL, RESF1, RET, RETREG1, REV3L, RFLNB, RFTN1, RFX2, RFX4, RGL1, RGL3, RGMA, RGS1, RGS10, RGS16, RGS17, RGS18, RGS19, RGS2, RGS20, RGS6, RGS9, RHBDF2, RHOA, RHOB, RHOG, RHOH, RHOJ, RHOQ, RHPN1, RHPN2, RILPL2, RIN2, RIN3, RIPK1, RIPK2, RIPK3, RNASE6, RNASEK, RNASET2, RNF122, RNF135, RNF144B, RNF145, RNF149, RNF166, RNF175, RNF182, RNF19A, RNF19B, RNF213, RNF215, ROBO2, ROCK1, ROR2, RP2, RPA2, RPE65, RPGRIP1, RPH3AL, RPS6KA1, RPS6KA3, RPS6KA4, RRAD, RRBP1, RREB1, RRM2B, RTF2, RTTN, RUBCNL, RUMY1, RUMY2, RUMY4, RUNX1, RUNX2, RUNX3, RYR1, S100A10, S100A11, S100A13, S100A16, S100A6, S100Z, S1PR3, SALL1, SAMD4A, SAMD9, SAMD9L, SAMSN1, SAP25, SASH3, SAT1, SCAMP2, SCARA3, SCARB1, SCARF1, SCIMP, SCIN, SCN1B, SCN7A, SCO2, SCUBE2, SDC4, SDCBP, SDK1, SDSL, SEC14L1, SEC14L2, SEC16B, SEC24D, SEH1L, SELPLG, SEMA4B, SEMA5A, SEMA6A, SERPINA1, SERPINB1, SERPINB6, SERPINB9, SERPINE1, SERPINF1, SERPINF2, SERPING1, SERPINI2, SERTAD2, SETX, SFMBT2, SFTPD, SFXN5, SH2B3, SH2D3C, SH3BGRL, SH3BP1, SH3BP2, SH3GL1, SH3GL2, SH3KBP1, SH3PXD2B, SH3RF3, SH3TC1, SHE, SHFL, SHISA5, SHISA9, SHISAL2A, SHMT1, SIAH2, SIGIRR, SIGLEC1, SIGLEC10, SIGLEC11, SIGLEC7, SIGLEC8, SIGLEC9, SIPA1, SIPA1L2, SIRAL2, SIRPA, SIRPB2, SKAP2, SKI, SKIL, SLA, SLC11A1, SLC12A4, SLC12A7, SLC14A1, SLC14A2, SLC15A3, SLC15A4, SLC16A3, SLC16A5, SLC16A9, SLC17A9, SLC18A1, SLC18B1, SLC19A2, SLC1A3, SLC1A4, SLC1A5, SLC20A2, SLC22A4, SLC24A4, SLC25A18, SLC25A24, SLC25A25, SLC25A37, SLC25A45, SLC25A48, SLC28A1, SLC29A1, SLC29A2, SLC29A3, SLC2A3, SLC2A5, SLC2A9, SLC30A10, SLC37A2, SLC38A1, SLC38A2, SLC39A14, SLC40A1, SLC43A2, SLC43A3, SLC44A2, SLC44A3, SLC49A3, SLC4A4, SLC4A7, SLC51B, SLC67A1, SLC6A16, SLC7A11, SLC7A2, SLC7A5, SLC7A7, SLC7A8, SLC8A1, SLC9A9, SLCO2B1, SLFN11, SLFN12, SLFN13, SLN, SMAD6, SMAD7, SMAD9, SMAP2, SMARCA1, SMC5, SMCO4, SMIM3, SMIM35, SMOX, SMPDL3A, SMTNL1, SMYD4, SNCA, SNTB1, SNX10, SNX13, SNX29, SNX5, SNX8, SNX9, SOAT1, SOCS2, SOCS3, SOCS6, SOD2, SORBS1, SORL1, SOX9, SP100, SP110, SP140, SP140L, SPACA9, SPAG1, SPARC, SPARCL1, SPATA12, SPATA13, SPATA20, SPATS2L, SPEG, SPHK1, SPI1, SPN, SPNS2, SPNS3, SPOCD1, SPP1, SPRED1, SPRED2, SPRED3, SPRY1, SPRY2, SPTLC2, SPTLC3, SPTSSB, SQOR, SRC, SRGAP2, SRGAP2B, SRGAP2C, SRGN, SRPX, SRPX2, SSC4D, SSH1, SSH2, SSH3, SSPN, SSR3, SSTR2, ST14, ST3GAL1, ST3GAL6, ST6GAL1, ST6GALNAC3, ST8SIA1, ST8SIA4, STAB1, STAB2, STAMBPL1, STARD4, STARD5, STARD8, STAT3, STAT5A, STAT6, STEAP1B, STEAP3, STING1, STK10, STK17A, STK26, STK32B, STK38L, STK4, STK40, STON1, STON1-GTF2A1L, STPG4, STUM, STX11, STX3, STX4, STX7, STXBP2, SUCLG2, SUCNR1, SULF1, SULT1C2, SUSD3, SUSD6, SV2C, SWAP70, SWSAP1, SYAP1, SYDE2, SYK, SYNDIG1, SYNM, SYNPO2, SYT6, SYTL3, TAB2, TAGAP, TAL1, TAMALIN, TANC1, TANGO2, TANK, TAP1, TASL, TATDN2, TBC1D1, TBC1D10A, TBC1D12, TBC1D14, TBC1D16, TBC1D22A, TBC1D2B, TBC1D3B, TBC1D4, TBC1D9, TBX19, TBXAS1, TC2N, TCAF2, TCEA3, TCHH, TCIM, TCIRG1, TCOF1, TDRD10, TDRD9, TEAD4, TEC, TENM4, TENT5A, TEP1, TES, TESC, TET1, TEX14, TEX15, TFCP2L1, TFEC, TFRC, TG, TGFB1, TGFB2, TGFBI, TGFBR1, TGFBR2, TGFBR3, TGIF1, TGIF2, TGIF2-RAB5IF, THBS3, THEMIS2, TICAM1, TIFA, TIGAR, TIGD4, TIMP3, TIMP4, TIPARP, TIPE1, TIPE3, TJP2, TLE3, TLN1, TLN2, TLNRD1, TLR1, TLR10, TLR2, TLR3, TLR4, TLR5, TLR6, TLR7, TM4SF1, TM6SF1, TMBIM1, TMC8, TMCC3, TMCO4, TMCO6, TMEM106A, TMEM119, TMEM132E, TMEM154, TMEM156, TMEM164, TMEM176B, TMEM220, TMEM229B, TMEM233, TMEM236, TMEM255B, TMEM273, TMEM47, TMEM51, TMEM52B, TMEM65, TMEM86A, TMEM87B, TMIGD2, TMIGD3, TMOD1, TMPO, TMPRSS4, TMSB10, TMSB4X, TMT1B, TMTC1, TNC, TNF, TNFAIP2, TNFAIP3, TNFAIP8, TNFRSF10A, TNFRSF10B, TNFRSF10C, TNFRSF10D, TNFRSF11A, TNFRSF12A, TNFRSF13C, TNFRSF14, TNFRSF1A, TNFRSF1B, TNFRSF25, TNFSF10, TNFSF18, TNFSF8, TNIK, TNRC18, TNS3, TOGARAM2, TOM1, TOR4A, TP53I11, TPK1, TPM1, TPM3, TPM4, TPST1, TPST2, TPT1, TRA2B, TRABD2B, TRAF3IP2, TRAF3IP3, TRAF5, TRAM2, TRANK1, TREM1, TREM2, TREML1, TRIB1, TRIM14, TRIM21, TRIM22, TRIM38, TRIM47, TRIM5, TRIM56, TRIM58, TRIM9, TRIO, TRIP4, TRMT1, TRPM2, TRPM3, TRPM4, TRPV2, TSC22D2, TSC22D3, TSHZ2, TSPAN14, TSPAN16, TSPAN33, TSPAN6, TSPO, TTC12, TTC38, TTC7A, TTYH3, TUBB2B, TUBB6, TUT7, TWF2, TXK, TXLNB, TYMP, TYROBP, U2AF1, UBA7, UBAC2, UBASH3B, UBE2E2, UBE2F, UBTD1, UCP2, UGCG, UNC5B, UNC93B1, UPP1, URB1, USP15, USP4, USP53, USP6, USP6NL, UTRN, UVRAG, VASH1, VASP, VAT1L, VAV1, VCAM1, VCL, VENTX, VEPH1, VHL, VILL, VIM, VIPR1, VMO1, VMP1, VNN1, VNN2, VPS37B, VPS37C, VSIG4, VSIR, VWA3B, WAS, WASF2, WASHC4, WDFY4, WDR1, WDR49, WDR74, WDR81, WDR91, WIPF3, WLS, WNK2, WNT2B, WNT5A, WWC1, WWTR1, XAF1, XBP1, XG, YAP1, YBX3, YDJC, YIF1B, YIPF1, YPEL5, YWHAH, YWHAZ, ZBP1, ZBTB46, ZBTB7B, ZBTB7C, ZC3H12D, ZC3HAV1, ZDHHC19, ZEB2, ZFHX3, ZFP36, ZFP36L1, ZFP36L2, ZFYVE28, ZMYND15, ZNF106, ZNF114, ZNF217, ZNF232, ZNF267, ZNF331, ZNF467, ZNF600, ZNF618, ZNF710, ZNF787, ZNF846, ZNG1B, ZNRF2, ZNRF3, ZP3, ZYX

Column: 41467_2025_56441_MOESM3_ESM.xlsx-Supplementary_Data_8-Supplementary_Data_8_raw_protein_count_data
Genes (34): ARG1, BCL2, CD14, CD163, CD27, CD274, CD276, CD34, CD4, CD40, CD44, CD68, CD80, CD8A, CEACAM8, CTLA4, ESR1, FOXP3, GAPDH, GZMB, HAVCR2, ICOS, IDO1, IL7R, LAG3, NCAM1, PDCD1LG2, PTEN, PTPRC, S100B, SMN1, STING1, TNFRSF18, VSIR
